Gene lists read by software from the paper's tables and supplementary files (Rummagene). Names were converted to human gene symbols, whatever the organism studied; row order is not kept.

Genes (30): CACNA1A CACNA1C CACNA1D CACNA1G CACNA1H CACNG2 CHRNA4 CLCN2 GABRB3 GABRG1 GABRR2 GRIN2B HCN1 HCN2 HCN4 KCNH2 KCNMA1 KCNQ2 KCNQ4 KCNT1 P2RX7 RYR2 RYR3 SCN10A SCN1A SCN1B SCN2A SCN3A SCN7A SCN9A
Column: Table1.DOCX-0-Gene
Caption: Click here for additional data file

Paper: PMC8546317
